Gene lists read by software from the paper's tables and supplementary files (Rummagene). Names were converted to human gene symbols, whatever the organism studied; row order is not kept.

Genes (1907): GJC3, HS3ST2, ADAMTS3, ICAM5, DCLRE1C, COL14A1, HPSE2, CHODL, LARP1B, ABCF1, TMEM170A, TDP2, NIM1K, S100A13, SDR16C5, PLCL2, PPP1R13B, KRTAP15-1, FAM133A, SLC22A8, KCNAB1, IST1, FAM180A, PMFBP1, NCAM1, UTP11, MTFMT, BBS9, MAPKBP1, SPTBN5, BUB1, MKKS, CTHRC1, B4GALT3, MCIDAS, ROR2, FAT4, DNAJC10, DRAP1, MEMO1, VPS8, APBA3, SCN3A, DAP3, ZDHHC21, BCAS3, ADAM22, PHYHIPL, STK3, TRMT10B, AKAP7, PIK3C2B, GALNT10, DEUP1, POLDIP2, BLOC1S4, PCDH15, FHL5, FRMPD1, ZNF595, FAM187A, CCL20, SLC38A4, KIF18A, SYT15, SYT9, VIT, ACOX2, FMN1, MITF, ZNF639, SARAF, EIF3E, WNT8B, PLCB1, EPHA5, TMEM201, ZC3H15, ACTR3, FARSA, LMOD2, ADAMTSL3, CCT8, GRIA2, TMEM79, MED27, SULF2, MELK, BEX2, PDE4B, KRT82, IER5, GDPD1, COLGALT2, RDH11, POGLUT3, MORC1, H2AC11, AAK1, MGAT5, ANO3, CNTN4, CLDN9, PDCD11, TMEM185B, SVIL, ARHGAP23, VTI1B, CPZ, TMEM168, GUF1, USF3, SOAT2, TGFB1I1, PRR5L, RESF1, CFAP119, DEDD, MAGI2, KCNAB2, DENND5B, CNTNAP2, ZRANB1, STYXL2, PPP4R4, CFAP77, MAP3K4, PPP4R2, SORL1, FBLIM1, RSU1, TNFAIP1, ADTRP, FOXJ1, ELAVL1, TRPM3, SEMA6C, CRYBG1, SAMD8, YEATS2, KRT19, FBXO8, VPS41, FAABTP, DOCK4, NEK6, SETD6, IPO4, RNF31, PRR3, MSH3, SETX, EIF3H, MMS22L, KCNMB2, TES, CYP8B1, VPS37D, RFX3, DHRS4, H2AC12, MAPRE1, H2AC7, PCDH9, BICRAL, ARPIN, TAB1, TGFA, TRIO, DAAM1, BOD1L1, GPR107, TSNAX, SRPX, CCDC81, DELE1, AFG2B, KALRN, TRIM9, MEF2A, GSS, ZSCAN9, CYP7B1, FNBP1, PDHB, SOCS7, GNA14, TMEM273, HTRA1, CPNE1, CHEK1, NSD1, NTAQ1, GABPB2, KCNH5, NRG1, TMEM161A, TEX52, ABCG4, BCL7B, SPICE1, ZBTB16, FBXO31, ATP8B2, RGS11, IQUB, AKAP6, SDC2, CAMKMT, HIGD1B, MRPS9, PCDH1, TICRR, CIPC, GBP4, ABCA1, CALHM2, TMEM26, OGDH, MACROH2A2, ARL5A, C1orf21, MTF2, NTNG1, HMGB3, RNPS1, WNT9B, FBN3, BHLHE22, BNIP2, AOAH, PNPLA8, SF3A3, OSGEP, HEMK2, PCOLCE2, L3HYPDH, SLC29A3, RPS12, KAT2B, UTP15, SYCE2, ATRNL1, KCNH7, CDIN1, ERCC6, ADNP, ZNF345, IFT20, PAICS, TMEM132D, USP22, PEX1, CSMD2, SYN1, KCND1, BTNL9, MTCH2, PRKAR1A, PRKAR2A, ZNF532, CDC7, NUDC, LAMA2, SGCA, EIF6, TRAPPC11, CORIN, RBBP5, DAPL1, PCDH10, PID1, UTP4, VWA8, AZGP1, HELQ, PCDH7, EFCAB13, KHDRBS2, CGRRF1, LRRC32, CILP2, MTMR10, SLCO6A1, PIP5K1B, SCML2, STEEP1, ANKFY1, MYO1E, MRC2, ADGRF5, RNF168, SPRYD3, SGO1, FYB2, ARAP2, TMPRSS11E, NAP1L3, MYLK, COQ8A, RAB8B, PDE8B, BMP2K, SCYL3, PEX6, RNASE10, MRPL13, MAP4K5, SMNDC1, NUDT3, EME1, PROC, SLC46A2, DDRGK1, TTC21B, APCS, C2CD2L, ATP10B, AKNA, HEATR1, PELI2, RBPMS, EPHA10, ACSF3, SLC4A11, COG8, SH3PXD2A, MKRN1, PMS1, WDR73, ARHGAP24, CLDN6, WBP2NL, ITGAE, OFD1, ITGA6, PYROXD2, LSG1, S100A16, KASH5, FBXO45, SNX7, BCKDHA, JAKMIP2, PAF1, PRKG1, AGBL4, TANC2, ACACA, LMF1, YIPF6, PTPRQ, PLEKHH2, RNF150, WDR7, MIGA2, CEBPZ, XPNPEP1, CRYGD, DNMBP, TYRO3, AOC1, DNAJA1, KCNT2, ZMAT4, SLC16A7, NDUFA12, ADCY5, ITGB3, PUS10, SLCO1A2, PLIN2, CROT, PLCXD3, TSPAN2, ZBTB41, ZNF677, DAD1, ZRANB3, MED29, ARMH4, TXK, DAB2, ZNF81, TKTL2, TMEM163, NTRK2, HIBADH, NELL1, SNX29, ISX, RAB24, ITGA2B, NMNAT3, ST3GAL1, TCIM, DDX59, ZKSCAN5, TMA16, ZCWPW2, CBLB, COL24A1, GSN, RANBP17, APEX1, RHNO1, PDGFB, SMARCD2, ASB15, IFT22, NBEA, HOXB2, CENPU, TMEM202, CEP192, RAB19, COL28A1, UBL4A, DNAH5, MAP1LC3C, SEPTIN10, H1-4, SPAG17, KRT35, PLEKHM3, SMARCAL1, KIF11, ZNF804A, ZNF790, UTP23, GATAD1, HDAC9, RIIAD1, MAGEB16, POMGNT2, AGPAT2, SESN3, PAPLN, PPP2R5D, SORCS1, LYAR, DHFR, TMEM98, KITLG, YAE1, SULT1E1, CDIP1, ACO2, SLC12A1, RMC1, LMTK3, SUV39H2, USP21, PHB2, FTH1, SYT13, SUN5, MYO3B, GDPD4, FHL3, SPOCK1, DHTKD1, ABT1, SMYD3, MAP1LC3A, CAT, C8orf88, MBOAT2, OTUD7B, GATA3, CTNNBL1, FBXL13, NDUFAF7, PLD5, HECTD4, PAWR, TNIP3, ITK, RIMS4, PRORP, SYT16, NLRX1, GASK1A, ZNF266, CATSPERE, NCKAP1L, KLHL29, ACTN4, OAZ3, GRIN2B, FANCC, TUFT1, TMED6, DNAJC11, SART1, DCP2, WDR33, ALCAM, CEP128, SYCP1, PBX4, IGSF9, CLCA1, ZFAT, ZACN, EXOC4, CGREF1, PPP1R15B, PLEKHA7, SDHC, OSBPL1A, FAM107A, FOXM1, UST, SKAP1, CHRDL2, WARS2, USP13, BORCS5, SCP2D1, SLX4, HEATR5A, ANKRD13C, WDHD1, CD47, WDFY3, KCTD16, TUBG2, NALCN, UTS2B, FAM209A, GLUL, PLEKHM2, CCDC180, SCN10A, KRT4, CARD11, CXCL16, PCP4L1, HSD17B4, LNX2, LRRC40, SUPV3L1, PCNX2, ODAD2, TBCA, DRC2, TNR, AQP4, ITGB2, WNT7A, IKZF1, PRSS38, CCDC197, NTRK3, PPM1J, CMTM8, KCTD3, ZNF813, FAM110C, SERPINB12, OR8S1, ZDBF2, COX15, CTSL, SH3BP5, NSUN3, ESR2, SQOR, TPRKB, MB21D2, HPSE, ADAM32, CTNNA2, UFM1, OIT3, SLC10A3, TIA1, ZNF782, SRSF11, CXCR4, NDUFA5, NUP98, SAG, SLC25A24, GFPT1, KIF23, FARSB, MDGA2, MCU, TRMU, PPP1R12C, ADRA1B, SH3GLB2, VSIG1, RC3H1, H2BC15, FAM124B, TARS3, GTF2F1, MRPL9, ABHD1, MYO5B, LTN1, TIMM44, SRP72, OR52P1, LTV1, LPCAT2, MDK, SHANK2, NR2E1, PLCB4, WDR41, ATM, LRP1B, TIAM1, TRIM54, SLC35G2, NLGN1, DHX29, LYPLA1, CNPY1, RPL6, PIGU, FOXE3, EXOC6, NCAPH, AP3B1, CUL5, FARS2, EYA2, CRISPLD1, EXOC7, N4BP1, ADCY10, KLHL31, C1QTNF1, CFAP47, HERC6, SARDH, ZFAND3, RPS6KC1, PGK2, SH3PXD2B, FABP2, TEAD2, DPAGT1, SLC6A3, TSC22D3, TJP3, TRIM6, SPEF2, IRAK4, SLC19A3, SAMD4B, B4GALT5, PLXNB1, SRGN, H1-3, ST3GAL6, COL4A6, RBMS3, LGALS3, DGKB, PEAK1, MFF, LDLRAD3, EXO1, TFAP2D, ECM2, AFF3, PARD6B, CCND2, PALLD, DOCK7, SLC51B, MTX2, ZNF599, TGFB1, SFR1, ZMYND11, CTBP2, CCDC71L, KCNH1, EMB, UBA6, ANXA2, COL11A1, PARP6, SCD, GMPS, BCAR3, PCTP, ZZEF1, MCEE, LRRC59, FAM185A, PAX1, LPAR3, KLHL32, CERT1, LRRIQ3, TCERG1, SPG21, TAFA3, AIMP1, TRPM1, MCPH1, PSME2, DNASE1, NAALADL1, UQCC1, CEBPG, RPS10, POU2F2, ASNSD1, SEMA3D, RNF207, BCL10, BICDL2, UACA, IFRD1, AP3M2, DPY19L4, FNTB, RNASEH2B, SFI1, EDC3, MRS2, INTS3, ST6GALNAC3, NLRC3, PLA2G4B, CDON, RASSF6, PRR32, PAM, LUZP2, RUNX1, SELE, IL1RAP, DISC1, STAG2, ATG16L1, TRIP11, BMPER, SLC16A10, SLC6A2, PRPF19, FHAD1, FAM3A, OR7D4, TMEM64, FRS2, PPIP5K1, MYADM, SLC35D4, TESC, MFSD2B, DIP2C, QTRT2, RABGEF1, MAML3, HK2, NFIA, OR2AJ1, ATRIP, IHO1, HEG1, CUX2, NHERF2, ZFP36, HACE1, KRT72, METTL25, KRT74, ARHGAP10, FKBP8, CHN1, STAU2, PSD3, SH3RF3, LRRC2, WLS, ZNF184, SLC6A4, C11orf65, PNP, CNOT1, PSEN2, LYSMD4, KCNQ3, ADGRE3, REC8, PRUNE2, SRI, PLPP1, NEK10, DTNB, MSN, PWP1, FRYL, CTXN1, ANTXR1, ABCA4, CYP2J2, USH2A, ITGB5, KIFAP3, ADAMTS14, DENND4A, RNF157, TTLL1, SEC23A, CFAP299, C3orf62, TAL1, LIPC, PTPRK, OPRL1, MARK1, ADAM2, SPRED2, MMP25, PPM1K, LARP4, SMG5, CCDC146, TSPAN9, TEX9, CDH13, WDR70, ABCC10, CANT1, EGFL7, FGF9, ANAPC5, ITPA, OR10AG1, EIF4ENIF1, PPARGC1A, CLEC4F, KLF1, GPRIN2, BAG4, SYCE1, SNCA, LSM14A, POLE, TMEM232, PAK1, ZNF333, RNF20, MRPL54, ICMT, TMEM237, HAAO, RNPEP, GALNT13, RBL2, PGRMC2, CPSF6, ERCC1, SLC24A2, ITGA8, GUCY1A2, PELP1, GABRB1, FAM216B, DLC1, KCNH4, FFAR4, HMCN2, ADAMTS4, IRAG1, DNAJC30, KTN1, ITLN1, HASPIN, OR2S2, FASLG, TMEM45B, SAMD4A, ZNF821, POU2F1, PTPRC, TLK1, ZNF385A, IL38, CHGA, FCF1, GMFB, C5, UBAP1, RIMS3, RALB, C9orf72, MECOM, PTHLH, OLFM4, SPAG1, CRYBG3, SHB, PDIA3, PDE6C, GSDME, CFH, DPM2, VIRMA, RELN, MPZL3, RPL12, MMP16, RIOK3, NUDCD3, MCAT, PAPPA, ZNF106, PECAM1, ABCB4, GATAD2B, FAAH, TRIM4, ATG4A, MYBPC1, RCOR3, SATB2, SLC25A32, PHETA1, MOV10, PREB, MARCO, PRR30, SLC17A7, ASAH2, ZNF792, CEP120, TLL2, NUP155, C10orf67, IGBP1, SLC9C2, ORM1, TOX3, EMC9, HCFC1R1, PPFIA2, PDZRN3, SLC71A2, SPAG16, PDE5A, SAC3D1, PCSK5, ZNF688, CFTR, OR2L2, AREL1, TMEM150C, MIPOL1, CWC27, GBE1, BLTP3B, MTREX, SLC28A2, DNAH3, CLASP2, USP42, SGIP1, DYNC2I1, SLC5A8, TRIM24, DENND1A, TNFRSF12A, FAM3D, DYNC2LI1, ERC2, MFAP3, GDF5, UTP20, PRDM16, HPRT1, KDELR3, TRIM39, WDR64, AIG1, GOT1, TMPRSS15, EIF4E3, MRO, ZGRF1, ZKSCAN4, SYTL3, SYNJ2BP, PIP4P1, RASAL2, ZNF879, TIAM2, PARD3, PRKCE, ZBTB7C, CFAP43, GNMT, CDC42BPA, NME8, GRIN3A, HCRTR2, LIMA1, RASGEF1C, RNLS, ADAM12, DSG1, PSMB7, JPH2, ADGB, DYNLT1, SH3YL1, STIP1, DDX17, SPARCL1, COL3A1, PLEKHA1, CSNK1G3, MRPL15, HOXB3, GRXCR2, KCNU1, COX6A2, DLG2, MMP2, SUCLG1, SFMBT2, SCARF1, KBTBD2, PDGFC, ARV1, PCMTD1, GOLGA5, REEP1, S100A14, MAP6D1, SRP68, SLC25A34, MLH3, TRPC7, COPS8, ZNF347, TFRC, FYN, CCT2, RBMS1, COL20A1, ARRB2, PLAG1, TGFBR3, ADAMTSL4, EXPH5, OSBPL9, THSD4, PLPP4, CCSER1, FGF19, BAZ2B, XYLT2, NPC2, MLIP, FABP6, KDM5A, CATSPER2, MYF6, AVEN, ARHGAP32, NRIP2, PGR, LRFN2, IDE, BUD23, FBXL7, RASL12, ACSS2, SYNE2, COMMD9, KIAA1549L, FOXI1, CDCA5, JAKMIP1, FAN1, PAQR6, TOPORS, LEO1, NAF1, ZNF618, MAP7, ZDHHC22, STK38L, SLC27A3, SHLD2, CDKAL1, MAP3K10, RWDD3, CYP2E1, SCARB1, STXBP5L, ETFDH, CAMK1D, HTR4, TNFRSF19, COL26A1, ISCA2, CNTNAP5, SH3RF1, CLEC2B, DIO2, PRR23B, MROH5, REL, RAP1GDS1, AADAC, RUNX2, FBN1, NMRAL1, NEK1, GTF2F2, PRRX2, PIBF1, CPLANE1, NPC1, EFTUD2, NUDCD1, HGF, LYPD8, USP6NL, DOCK2, GPRIN1, C1orf210, ACAD9, STAB2, SMC6, ROBO1, SKAP2, SCUBE2, HDAC4, ATP8A2, HEXA, PLCL1, TRAK2, NNT, OR1L6, EXOSC5, TRIM45, MFHAS1, RAB32, SLC44A5, RYR2, HMBS, MACROD1, PTPRZ1, NR2C1, NDST2, NMUR2, E2F8, LIAS, SPAG9, RNF169, PCCB, RASGRF1, REG3G, MYH10, SWT1, SBDS, POLR2B, KRT15, MARCHF1, ITCH, CLDN17, BPTF, DLK2, LIMK1, FAM170A, RANBP10, MXD3, CHD1L, NTM, MEP1B, DIRAS3, FAM174A, CLINT1, ZNF449, ZNF768, PIH1D2, TANC1, PIP4K2A, P2RX2, LTBP1, GNPAT, C9, ZNF605, HAX1, RPL22, SACK1C, MTARC1, TMEM100, ZDHHC14, APOD, CADM2, STIL, SNED1, NAV3, UFL1, NTHL1, EVA1A, GRM1, C8B, ZNF394, GPRIN3, NUP188, OR2AT4, HAUS5, GALNT5, TNNI3K, CDS2, PTP4A3, TNKS2, TIMM17A, NCK1, TTC38, NGB, CLVS1, OXR1, B9D2, KRT84, GNL1, H2AX, ICA1L, CD83, SCAND3, LIMCH1, ATP6V0E1, TACR1, SLC8A1, DISP1, SPATS2, IGFBPL1, CRACR2A, RHBDF1, KCTD6, ALS2, SLC25A20, IKZF2, HAND1, CYB5R1, ACSL3, ITGA2, DHRS7B, RAB18, DCLK1, RWDD2B, COL5A2, TRAP1, SSU72, GPR137B, SPIDR, ATP13A5, KCND3, ZMIZ1, PPP1R2, TMEM128, LRRC7, APOL6, LALBA, MYCBP2, KLF14, RPSA, ULK2, SPMIP2, HEATR5B, SLC13A4, ARHGEF16, ALMS1, IFT57, FRA10AC1, TCF23, KCNK1, CHTF8, ARHGEF12, EGLN2, CLCN7, ME2, MRPL27, OR1L4, QSOX1, TBC1D14, EYA1, MLLT11, MAP3K15, POLR3H, PAQR5, OTUD4, CDK15, KIF6, PIP5KL1, CCDC150, MGLL, PKP4, RNF43, AGL, DAB2IP, CLIP1, MEDAG, CAMK4, ZDHHC6, ABCA6, PTGDR2, OLAH, AEN, CFAP221, PENK, CHM, OR11G2, CLPB, TMEM132B, CRTAC1, MAX, CNTLN, XKR4, HAUS6, NOS1AP, SKIC8, CRAT, TBC1D15, CLEC19A, ADGRE2, MOS, GTSE1, SLCO1B3, PSMD10, DNTT, AUTS2, EVC2, A2M, SYNE3, MAOB, HSPA13, KLHL21, ADAMTS17, SLC44A1, PRSS16, CELF6, BCAS4, ZNF536, CLEC2A, S100A11, GRM6, DNAAF9, ZNF219, PPFIA3, ATP5PO, DNAH7, NPBWR2, DNAAF19, TENM1, DOK6, CAPN7, MFSD8, POU6F2, MUSK, PSMA2, SETMAR, MRPL22, NPC1L1, COL27A1, PDE2A, BMP5, ZFP30, GALR2, RPL7L1, MYO18A, NEUROG2, OR2G2, UBASH3A, ACMSD, PUS7, CDK6, RIC8B, SNCB, MAPKAP1, PHF13, TXNDC2, MTBP, UGDH, KRT18, BGLAP, METTL24, PAH, RALGAPB, STAT5B, FREM1, UBE2U, PRELID1, CACNA1E, TXN, TYW1, KLHL5, MAN2A1, TXNDC15, LRRC9, CHCHD4, RPP21, KCNG1, SIK3, ITGA5, ENTREP2, ST6GAL2, TOB2, FRAS1, MPP7, ISG20, IL7, GH1, MALT1, ARHGEF40, ENTPD7, TTLL7, SLC22A31, ZNRF2, LY75, NPFFR2, KIF3A, CRB2, ZNF574, GPR151, CCDC148, HECTD1, RABGAP1L, ACO1, ACTR10, CNTRL, SLC4A4, DUSP16, CHRNA7, SCG2, DMRT1, LCORL, KCNB1, ANKEF1, GPLD1, CSTPP1, MLEC, PFDN1, DNM1, SFXN4, RNF19A, IL1RAPL2, GSAP, DNTTIP1, SYNJ1, TRIB2, MYPN, PPA2, VAPA, IGDCC3, PBK, RPL10, CFAP70, RBCK1, DPYSL5, VPS33A, SLC35D3, HECW2, TMEM97, PTPRG, EPB41L5, SH3D19, FTL, SLC22A3, CATSPER3, DENND10, CHRM2, FAM114A1, USP31, PTPRS, NAV2, ST6GALNAC2, PMF1, KL, RGS7, KIF7, CRPPA, CYP26A1, ZSWIM8, CFAP61, ALX4, TAGLN2, STAT3, SLC9A9, DDX46, DENND2A, C5orf58, ARLN, SLC7A9, ITGAD, MED11, FKBP15, VPS13C, EIF1, ANKAR, SCFD2, DDX1, RNASE9, CDC6, TTLL5, CDC42EP3, CHCHD3, EHHADH, USP53, RASGRP3, PCNX4, VWA3A, PTGFR, NLRP11, ABCC2, AHI1, CRB1, KCNQ5, ACBD6, SMAP1, KLRF2, MLH1, GMNC, UTRN, AGPAT4, PPM1H, PLB1, WDR19, USP16, LMBR1L, DSCAML1, VAC14, ALOX15, PLXNA2, LTBP2, MNS1, MAP2K4, GLRX3, TRIB3, LDHAL6B, PDZRN4, STAU1, AGFG1, BTBD9, KRT80, HMGXB4, ASB18, PKD1, FAM234A, DACH1, GPC5, HNRNPA3, NOTCH1, REPS2, PRKG2, TDRD3, GPR88, LAMA1, ACER3, TNNT1, TM7SF3, MAPK10, INTS9, ARAF, TMEM248, SYTL5, RAD54B, RSPH1, GNPDA1, LSMEM1, SPINK5, NAA11, TET2, GCDH, CIMIP7, MINDY3, SLC5A1, TADA2A, OR1J4, PGAM5, MAP3K21, GTPBP1, GALNT15, OR13A1, ZNF689, HCN4, TMEM253, MED1, RNF103, SND1, ERCC8, DOLPP1, WDR44, EPC1, ST6GALNAC6, RWDD4, CLEC12A, PCYOX1, CFAP57, HAS3, UBE2C, INPP5D, SPATA16, HINFP, DIAPH2, ACE2, PARL, FOXD4L1, WASHC1, HERC5, DHX38, EMC2, CWC22, TMTC1, SLC24A1, CBL, PTX4, ENGASE, MMP24, AMBN, BMX, SSH1, MDGA1, AMBP, CD84, CNNM2, PDE1C, ZBTB49, MPHOSPH10, CYB5D2, TENM2, ADD1, TJAP1, NRXN3, HBZ, HMCN1, MPZ, OR1N1, MAPK4, MCTP1, HEATR6, JKAMP, TOMM34, STT3A, UNC80, GRID1, STAT5A, UBL4B, COPB1, OPCML, LRAT, PPP2R5E, CDHR2, NBAS, PHF10, MEF2B, HP, GPATCH8, MGAT4B, FBRSL1, PPID, ZNF764, KRT71, NDUFA8, EFCAB5, STRA6, ATP13A3, DNAAF3, LAGE3, PDSS2, ARHGAP19, COLEC10, DLGAP5, CELF3, GABRB3, SNTB2, PHF8, CUL2, POLQ, NEO1, CD1E, ANKRD55, ANKRA2, ZNF629, GFAP, SLC15A5, SHF, SNX5, CFAP45, ASPH, ZNF777, ADAMTS5, FSAF1, SETD7, TMOD3, VPS13A, CWC15, DLGAP2, EIF2B2, ANO4, ABHD17B, FGFR1OP2, SOS2, TMEM156, STK4, COLEC12, PLEKHG2, DNAH17, TNMD, DOCK1, PRPF8, AGTPBP1, WDSUB1, PLA2G12B, FGD6, SLC25A30, TIGAR, CHRNA4, DIAPH3, TTC13, FIRRM, MORN5, ACADS, FZD3, L3MBTL3, NKAPD1, CNNM1, ABCD3, ZNF804B, YJEFN3, GC, C1GALT1, CNTN6, TERF2, CDCA8, P2RX4, TACC2, NT5C2, DAZL, NPAS3, UBXN2A, ERBB4, TMEM179, OR2G6, PAX3, PLXNC1, PPP3CA, NIP7, NTN1, RNF14, DGKG, SEC24A, DAB1, PUS7L, NAB1, PRDM5, TAF3, SAMSN1, TJP1, SDHAF4, GALNT2, NRROS, C1orf216, PLS3, NPBWR1, ZNG1B, CMPK1, UBAP2L, SUSD4, SLC22A10, STRC, CHN2, PTPN14, CTSC, KDM4D, TXNL4B, IL1RAPL1, TBL2, C1orf87, MIA2, SULT6B1, ZNF462, OXER1, MPG, NAALADL2, VPS37A, COX5A, PRAMEF15, TNNI3, HPN, TMEM177, CCDC158, DDC, GPC6, OR52B6, MMP27, ADCY8, ACAT1, GOLGA3, CAMK2B, TYR, CBR4, CKAP5, NLN, TSC2, B4GALT4, ADAM20, COL4A5, SCG5, DKKL1, OSR1, DERA, ITPK1, DAO, HRC, RUNDC3B, CHST6, MACROD2, NKX2-3, ARHGEF4, CEP55, NOP58, BCAP29, RPS3A, DPM1, ARHGAP31, TMEM63C, VTI1A, PLPPR5, DLAT, ZNF454, VEGFA, RAD54L2, GPX5, ANKLE2, TMEM125, TMEM35B, REC114, CDH15, DNAJC13, CD177, DCAF6, NUMB, NCOR2, MED6, NUP205, OTOGL, TRAPPC6B, THAP3, GIMD1, ADAM10, ADGRD1, DBH, BDNF, ADAMTS15, NSUN4, FAM47E, CTNNBIP1, NAT1, H1-5, CFC1, GALNT14, SMC3, TMEM181, EEIG1, PIP4P2, RBM20, FKTN, EEF1A1, LRRC66, CCDC86, DNTTIP2, PTPN1, ACKR2, LRMDA, ELL, ARHGEF5, GFOD2, CNPY3, VIP, RXFP2, HOXB1, HMGXB3, OGN, HSPA14, C16orf95, PTPRM, ATXN1L, ATXN10, RYR3, GLDC, SNX15, PRDM11, AAR2, DRC12, CCDC51, BICDL1, ATP6V1C1, SLITRK3, ST6GALNAC4, CD300LD
Column: 12864_2025_11541_MOESM1_ESM.xlsx-Supplementary_Table_S10-Unnamed_4

Paper: PMC11987376 (part 2 of 8)
